Paper: PMC8903762
Gene lists read by software from the paper's tables and supplementary files (Rummagene). Names were converted to human gene symbols, whatever the organism studied; row order is not kept.

Column: TEMI_A_2045875_SM7015.docx-1-Target
Caption: Supplemental Material  Click here for additional data file
Genes (26): CCL3, CCL5, CXCL1, CXCL10, CXCL9, DDX60, EIF2AK2, IFI27, IFIT1, IFIT2, IFIT3, IFITM1, IFITM2, IFITM3, IL22, IL4, IL6, IRF7, ISG15, ISG20, MX1, MX2, OASL, RIGI, RPL13A, TRIM25
